Paper: PMC12644763
Gene lists read by software from the paper's tables and supplementary files (Rummagene). Names were converted to human gene symbols, whatever the organism studied; row order is not kept.

Column: 41467_2025_65365_MOESM1_ESM.pdf-10-Genes
Genes (5): AAK1 HPSE MTHFR MX1 STAT5B
